Source: Rummagene, which extracts columns of genes from supplementary tables. Genes are given as human symbols even where the study used another organism, and not in the table's order.

Genes (1748): AARS1 AASS ABCB7 ABCF1 ABCF2 ABHD10 ABHD14B ABHD16B ACAA1 ACAA2 ACADM ACADS ACADSB ACADVL ACAP2 ACAT1 ACAT2 ACIN1 ACLY ACO2 ACOT1 ACOT2 ACOT7 ACP1 ACSL4 ACTA1 ACTA2 ACTB ACTL6A ACTN1 ACTN2 ACTN3 ACTN4 ACTR1A ACTR2 ACTR3 ADAD2 ADAR ADD1 ADGB ADNP ADPGK ADRM1 AFG3L2 AGK AGPAT1 AHCTF1 AHCY AHNAK AHSA1 AIFM1 AIMP1 AIP AK1 AK2 AK4 AK6 AKAP1 AKAP12 AKR1B1 ALB ALDH16A1 ALDH18A1 ALDH1B1 ALDH1L1 ALDH1L2 ALDH2 ALDH3A2 ALDH5A1 ALDH7A1 ALDH9A1 ALDOA ALDOC ALG6 ALKBH5 ALYREF ANGEL2 ANKFY1 ANKHD1 ANKS1A ANP32A ANP32B ANP32E ANXA11 ANXA2 ANXA4 ANXA5 ANXA6 ANXA7 AP3D1 APEH APEX1 API5 APMAP APP APRT ARCN1 ARF3 ARFGAP3 ARHGEF2 ARID3A ARID3C ARL8A ARMCX3 ARPC4-TTLL3 ARPC5L ASH2L ASNS ATAD1 ATAD3A ATAD3B ATAD3C ATF3 ATIC ATP1A1 ATP1A3 ATP1B3 ATP2B1 ATP4A ATP5F1A ATP5F1B ATP5F1C ATP5F1D ATP5IF1 ATP5ME ATP5MF ATP5MG ATP5PB ATP5PD ATP5PF ATP5PO ATP6V0A1 ATP6V1A ATP6V1B2 ATP6V1G1 ATP6V1H ATXN10 ATXN2L B4GALT6 BAG2 BAG6 BANF1 BASP1 BAZ1B BCAP31 BCAS2 BCAT1 BCCIP BCLAF1 BCS1L BICDL1 BLMH BLVRB BNIP1 BORCS6 BPNT1 BRD2 BRD3 BRD4 BRI3BP BRIX1 BSG BTF3 BUB3 BUD31 BYSL BZW1 C1QBP C8orf33 CA2 CACTIN CACYBP CAD CADM1 CALM3 CALR CALU CAMK2D CAMK2G CAND1 CAND2 CANX CAP1 CAPRIN1 CAPZA1 CAPZA2 CAPZB CAVIN3 CBR1 CBR3 CBS CBX1 CBX3 CBX5 CCAR2 CCDC124 CCDC47 CCDC51 CCDC86 CCNT1 CCT2 CCT3 CCT4 CCT5 CCT6A CCT7 CCT8 CD2BP2 CD9 CDC123 CDC37 CDC42 CDC5L CDC73 CDCA5 CDH2 CDK1 CDK2AP1 CDKN2A CDS2 CEBPZ CENPC CENPK CENPV CFAP157 CFAP20 CFL1 CFL2 CHAF1B CHAMP1 CHCHD3 CHD4 CHTOP CIRBP CKAP4 CKAP5 CKB CKMT1B CLASP2 CLIC1 CLIC4 CLINT1 CLNS1A CLPP CLTC CMAS CMBL CMC4 CMPK1 CNBP CNPY2 COA3 COA6 COLGALT1 COMT COPA COPB1 COPB2 COPG1 COPG2 COPS2 COPS3 COPS4 COPS5 COPS7B COQ9 CORO1C CORO7-PAM16 COX15 COX17 COX4I1 COX5A COX5B COX6B1 COX6C COX7A2 COX7A2L COX7C COXFA4 CPNE1 CPNE3 CPOX CPS1 CPSF2 CPSF6 CPSF7 CPT2 CPVL CRABP2 CREB5 CS CSE1L CSNK2A1 CSNK2B CSRP2 CTBP1 CTCF CTDSPL2 CTH CTNNA1 CTNNB1 CTNNBL1 CTNND1 CTPS1 CTSD CUL4B CUTA CUX2 CWF19L1 CYB5A CYB5B CYB5R1 CYB5R3 CYC1 CYCS CYFIP1 DAP3 DARS1 DARS2 DAZAP1 DCTN2 DCTPP1 DDAH1 DDB1 DDOST DDRGK1 DDT DDX1 DDX17 DDX18 DDX20 DDX21 DDX24 DDX27 DDX39A DDX3X DDX41 DDX42 DDX46 DDX47 DDX5 DDX50 DDX52 DDX54 DDX6 DEK DES DFFA DHCR7 DHFR DHRS7 DHTKD1 DHX15 DHX29 DHX30 DHX8 DHX9 DKC1 DLAT DLD DLST DNAH7 DNAJA1 DNAJC10 DNAJC19 DNAJC5 DNAJC7 DNAJC8 DNAJC9 DNM1L DNM2 DNTTIP2 DPF2 DPM1 DPY30 DPYSL5 DR1 DRAP1 DRG1 DSG2 DSTN DTD1 DUT DYNC1H1 DYNC1I2 DYNC1LI1 DYNLL1 DYNLT1 EBNA1BP2 ECH1 ECHS1 ECI1 ECI2 ECPAS ECSIT EDC4 EEF1A1 EEF1A2 EEF1B2 EEF1D EEF1G EEF2 EFTUD2 EIF1 EIF1AX EIF2AK2 EIF2B3 EIF2S1 EIF2S3 EIF3A EIF3B EIF3C EIF3D EIF3E EIF3F EIF3G EIF3I EIF3K EIF3L EIF4A1 EIF4A2 EIF4A3 EIF4B EIF4E EIF4EBP1 EIF4G1 EIF4G3 EIF4H EIF5 EIF5A EIF5B EIF6 ELAVL1 EMC1 EMC2 EMD EMG1 ENAH ENO1 ENO2 ENO3 ENY2 EPB41L2 EPB41L3 EPPK1 EPRS1 EPS15L1 ERGIC3 ERH ERLIN1 ERLIN2 ERP29 ERP44 ESD ESF1 ESYT1 ETF1 ETFA ETFB ETV2 EWSR1 EXD2 EXOG EXOSC1 EXOSC2 EXOSC4 EXOSC6 EXOSC7 EXOSC8 EXOSC9 EYA3 EZR FAF2 FAM162A FAM50A FANCI FARSA FARSB FASN FASTKD4 FAU FBL FEN1 FERMT2 FH FHL1 FIG4 FIS1 FKBP10 FKBP1A FKBP1C FKBP3 FKBP4 FKBP8 FLNA FLNC FLOT2 FMC1-LUC7L2 FMR1 FREM3 FSCN1 FTO FTSJ3 FUBP1 FUBP3 FUS FXR1 FXR2 G3BP1 G3BP2 GALC GANAB GAPDH GAPDHS GAR1 GART GATAD2B GBA1 GCN1 GCSH GDI1 GDI2 GEMIN5 GET3 GFM1 GFPT2 GGH GID8 GLA GLB1 GLDC GLG1 GLO1 GLOD4 GLUD1 GLYR1 GMPS GNA12 GNAS GNB1 GNB2 GNB4 GNL3 GNPDA1 GNPNAT1 GNS GOLGA2 GOLPH3 GORASP2 GOT1 GOT2 GPD2 GPI GPS1 GRHPR GRN GRPEL1 GRSF1 GRWD1 GSPT1 GSR GSTM2 GSTO1 GSTP1 GTF2I GTF3C2 GTF3C4 GTPBP1 GTPBP4 GTPBP8 H1-0 H1-10 H1-2 H1-4 H1-6 H2AC21 H2AC25 H2AJ H2AX H2AZ2 H2BC11 H3-3B H3-7 H3C12 H3C13 H4C16 HACD3 HACL2 HADH HADHA HADHB HAX1 HCCS HCFC1 HDAC2 HDGF HDGFL2 HDHD5 HEATR1 HEATR3 HEXB HIBADH HINT1 HINT2 HIRIP3 HK1 HMBS HMGA1 HMGA2 HMGB1 HMGB2 HMGB3 HMGN2 HMGXB4 HMOX1 HNRNPA0 HNRNPA1 HNRNPA2B1 HNRNPA3 HNRNPAB HNRNPC HNRNPD HNRNPDL HNRNPF HNRNPH1 HNRNPH2 HNRNPH3 HNRNPK HNRNPL HNRNPM HNRNPR HNRNPU HNRNPUL1 HOMEZ HP1BP3 HPRT1 HSD17B10 HSD17B12 HSD17B4 HSDL2 HSP90AA1 HSP90AB1 HSP90B1 HSPA1A HSPA1B HSPA4 HSPA4L HSPA5 HSPA6 HSPA8 HSPA9 HSPBP1 HSPD1 HSPE1 HSPE1-MOB4 HSPH1 HTATSF1 HTRA2 HYOU1 IARS1 IARS2 ICA1 ICAM1 IDH1 IDH2 IDH3A IDH3B IDH3G IGF2BP1 IGF2BP2 IGF2BP3 IGSF9B IK ILF3 ILKAP IMMT IMPDH2 INPP5F IPO4 IPO5 IPO7 IRS4 ISOC1 ISOC2 ITSN1 IWS1 JUN JUP KARS1 KCMF1 KCNH1 KCTD12 KHSRP KIAA1614 KIF22 KIF2A KIF5B KLC1 KPNA1 KPNA2 KPNA4 KPNA6 KPNB1 KRR1 KRT18 KRT8 KRT84 KRTAP11-1 KTN1 KYAT3 LACTB LACTB2 LAMB1 LAMC1 LAMP2 LAMTOR1 LAMTOR2 LAP3 LARP1 LARP7 LARS1 LBR LDHA LDHAL6A LDHAL6B LDHB LENG8 LEO1 LETM1 LIG1 LIG3 LIMK2 LIN28B LIN7A LIN7C LMAN1 LMNA LMNB1 LMNB2 LOC102724023 LOC102724159 LONP1 LRPPRC LRRC1 LRRC4 LRRC47 LRRC57 LRRC59 LSM2 LSM3 LSM4 LSM7 LSM8 LTA4H LUC7L2 LUC7L3 LYAR LYPLA1 MACROD1 MACROH2A1 MACROH2A2 MAFF MAGED2 MAGOH MAGT1 MAK MAK16 MAN2C1 MAP2K2 MAP4 MAPK14 MAPK3 MAPRE1 MARCKS MARCKSL1 MAST1 MATR3 MAX MAZ MBD3 MCCC2 MCM2 MCM3 MCM4 MCM5 MCM6 MCM7 MCM8 MCTS1 MDC1 MDH1 MDH2 ME1 ME2 MECP2 METAP1 METAP2 METTL1 MFAP1 MGME1 MGST3 MICOS13 MIF MIX23 MOB1B MOGS MON2 MORF4L1 MOV10 MPC1 MPC2 MPI MRE11 MRI1 MRPL1 MRPL11 MRPL12 MRPL15 MRPL16 MRPL18 MRPL19 MRPL21 MRPL22 MRPL28 MRPL3 MRPL34 MRPL37 MRPL38 MRPL39 MRPL41 MRPL44 MRPL46 MRPL48 MRPL53 MRPL9 MRPS14 MRPS15 MRPS18B MRPS21 MRPS22 MRPS25 MRPS26 MRPS27 MRPS30 MRPS31 MRPS34 MRPS5 MRPS6 MRPS7 MRTO4 MSH2 MSH6 MSN MT-ATP8 MT-CO2 MT-ND1 MTA1 MTA2 MTAP MTCH1 MTCH2 MTDH MTHFD1 MTHFD1L MTHFD2 MTPN MTREX MTX1 MTX2 MYBBP1A MYCBP MYDGF MYH10 MYH9 MYL6 MYL6B MYO1C NAA10 NAA15 NAA50 NACA NADK2 NANS NAP1L1 NAP1L4 NAPB NARS1 NASP NAT10 NCAPD2 NCAPH NCBP2 NCBP3 NDEL1 NDRG1 NDUFA10 NDUFA2 NDUFA5 NDUFA6 NDUFA7 NDUFA8 NDUFA9 NDUFAF4 NDUFB10 NDUFB5 NDUFB9 NDUFS1 NDUFS2 NDUFS3 NDUFS5 NDUFS6 NDUFS7 NDUFS8 NDUFV1 NDUFV2 NEDD8 NEFM NFYB NHP2 NIF3L1 NIFK NINJ2 NIP7 NIPBL NIPSNAP1 NIPSNAP2 NKRF NME1-NME2 NME4 NMT1 NMT2 NNT NOC2L NOC4L NOL10 NOL11 NOL6 NOL7 NOLC1 NOMO2 NONO NOP10 NOP16 NOP2 NOP56 NOP58 NPEPPS NPM1 NPM3 NRAS NRBP1 NSDHL NSF NSFL1C NSUN2 NSUN5 NT5C NT5DC2 NTPCR NUBP2 NUCB2 NUCKS1 NUCLEOLIN NUDCD2 NUDT21 NUDT5 NUMA1 NUP155 NUP160 NUP205 NUP210 NUP214 NUP35 NUP54 NUP85 NUP98 NUSAP1 NUTF2 NVL OAT OGFOD1 OGFR OLA1 OPA1 ORC2 ORC3 OSBP2 OSTC OSTF1 OTUB1 OXCT1 P3H1 P4HB PA2G4 PABPC1 PABPC4 PABPN1 PACSIN2 PACSIN3 PAFAH1B2 PAFAH1B3 PAICS PAIP1 PAK1IP1 PAK4 PARK7 PARN PARP1 PBRM1 PCBP1 PCBP2 PCBP3 PCK2 PCMT1 PCNA PCNP PCYOX1L PDAP1 PDCD11 PDCD5 PDCD6 PDCD6IP PDE12 PDHA1 PDHB PDHX PDIA3 PDIA4 PDIA6 PDS5A PDS5B PDXK PDXP PEBP1 PEF1 PELP1 PEPD PES1 PFAS PFDN2 PFDN6 PFN1 PFN2 PGAM5 PGD PGK1 PGLS PGM1 PGM3 PGRMC1 PGRMC2 PHB1 PHB2 PHF3 PHF5A PHF6 PHGDH PIGS PITPNB PITRM1 PKM PLAA PLCB3 PLEC PLIN3 PLRG1 PLS3 PMPCA PMPCB PMVK PNN PNP PNPT1 POFUT1 POGLUT3 POLD1 POLDIP3 POLR1C POLR2E POP1 POR POU2F1 POU5F1 PPA1 PPA2 PPAN-P2RY11 PPFIA1 PPHLN1 PPIA PPIB PPIF PPIG PPIL1 PPIL3 PPM1G PPP1CA PPP1CB PPP1CC PPP1R7 PPP2R1A PPP2R1B PPP2R2D PPP4R4 PPP6C PPWD1 PQBP1 PRDX1 PRDX2 PRDX3 PRDX4 PRDX5 PRDX6 PREB PRKAG1 PRKAR2A PRKCSH PRKDC PRKRA PRMT1 PRMT5 PRP4K PRPF19 PRPF3 PRPF31 PRPF38A PRPF38B PRPF40A PRPF6 PRPF8 PRPS1 PRPSAP2 PRRT4 PRSS1 PSAP PSAT1 PSIP1 PSMA1 PSMA2 PSMA3 PSMA4 PSMA5 PSMA6 PSMA7 PSMA8 PSMB1 PSMB2 PSMB3 PSMB4 PSMB5 PSMB6 PSMC1 PSMC2 PSMC3 PSMC4 PSMC5 PSMC6 PSMD10 PSMD12 PSMD13 PSMD14 PSMD2 PSMD3 PSMD4 PSMD6 PSMD7 PSMD8 PSMD9 PSME1 PSME2 PSME3 PSPC1 PSPH PTBP1 PTBP3 PTCD2 PTCD3 PTGES2 PTGES3 PTMA PTPMT1 PTPN11 PUF60 PUM3 PURA PUS1 PVR PYCR1 PYGL PYM1 QDPR QKI QSOX2 RAB10 RAB11A RAB13 RAB15 RAB1A RAB1B RAB21 RAB35 RAB5A RAB5C RAB7A RABL6 RAC1 RAC2 RACK1 RAD21 RAD23B RAD50 RAE1 RALA RALY RALYL RAN RANBP1 RANGAP1 RAP1B RAP2A RAP2C RARS1 RAVER1 RBBP4 RBBP7 RBM10 RBM12B RBM14 RBM15 RBM17 RBM22 RBM25 RBM26 RBM3 RBM39 RBM4 RBM44 RBM5 RBMX RBMXL1 RCC1 RCC2 RCN1 RDH11 RDH14 RECQL REPS1 REXO4 RFC1 RFC3 RFC4 RFC5 RGPD2 RHOA RHOT2 RIOX2 RMDN3 RNF169 RNF2 RNH1 RNMT RNPEP RNPS1 RO60 RPA1 RPA2 RPA3 RPE RPF2 RPL10 RPL10A RPL11 RPL12 RPL13 RPL13A RPL14 RPL15 RPL17-C18orf32 RPL18 RPL18A RPL21 RPL22 RPL23 RPL23A RPL24 RPL26 RPL27 RPL27A RPL28 RPL29 RPL3 RPL30 RPL31 RPL32 RPL34 RPL35 RPL35A RPL36 RPL37A RPL38 RPL39 RPL4 RPL5 RPL6 RPL7 RPL7A RPL7L1 RPL8 RPLP0 RPLP1 RPLP2 RPN1 RPN2 RPRD1A RPS10 RPS11 RPS12 RPS13 RPS14 RPS15 RPS15A RPS16 RPS17 RPS18 RPS19 RPS2 RPS20 RPS21 RPS23 RPS24 RPS25 RPS26 RPS27A RPS28 RPS29 RPS3 RPS3A RPS4X RPS5 RPS6 RPS7 RPS8 RPS9 RPSA RRP1 RRP12 RRP1B RRP7A RRP9 RRS1 RSF1 RSL1D1 RTCA RTCB RTN3 RTRAF RUVBL1 RUVBL2 S100A10 S100A11 SACM1L SAE1 SAFB SAP18 SARNP SART1 SART3 SBDS SCFD1 SCML2 SCO1 SCP2 SDHA SDHB SDR39U1 SEC13 SEC16A SEC22B SEC24B SEC24C SEC31A SEC61A1 SEC61A2 SEC61B SEC63 SEH1L SEPTIN7 SEPTIN8 SERBP1 SERPINH1 SET SF1 SF3A1 SF3A2 SF3A3 SF3B1 SF3B2 SF3B3 SF3B5 SF3B6 SFPQ SFXN1 SFXN3 SGTA SHMT1 SHMT2 SIX4 SKIC8 SKP1 SLBP SLC16A1 SLC1A5 SLC25A1 SLC25A10 SLC25A11 SLC25A12 SLC25A13 SLC25A24 SLC25A3 SLC25A4 SLC25A5 SLC29A1 SLC2A8 SLC3A2 SLC4A7 SLC7A1 SLC7A5 SLIRP SLTM SMARCA4 SMARCA5 SMARCC1 SMARCC2 SMARCD2 SMC1A SMC2 SMC3 SMU1 SND1 SNRNP200 SNRNP40 SNRNP70 SNRPA SNRPA1 SNRPB2 SNRPC SNRPD1 SNRPD2 SNRPD3 SNRPE SNRPF SNRPN SNU13 SNW1 SNX2 SOD1 SON SP3 SPCS2 SPEG SPINDOC SPR SPTAN1 SPTBN1 SPTLC1 SRI SRM SRP14 SRP54 SRP68 SRP72 SRPRA SRPRB SRRM1 SRRM2 SRRT SRSF1 SRSF10 SRSF11 SRSF12 SRSF2 SRSF3 SRSF4 SRSF5 SRSF6 SRSF7 SRSF9 SSB SSR1 SSR4 SSRP1 ST13 STAG2 STAU1 STIP1 STK25 STK3 STMN1 STMN2 STOML2 STON2 STRAP STRBP STRN STT3A STUB1 STX18 STXBP3 SUCLG1 SUCLG2 SUGT1 SUMF2 SUMO1 SUMO3 SUN1 SUPT16H SURF4 SURF6 SYAP1 SYNCRIP SYNJ2BP-COX16 TACO1 TAF15 TAGLN2 TALDO1 TARDBP TARS1 TARS2 TBCA TBCB TBCE TBL2 TBL3 TCEA1 TCF25 TCOF1 TCP1 TECR TERF2IP TES TEX10 TFAM TFCP2 TFG TFIP11 TFRC THEM6 THOC3 THOP1 THRAP3 THYN1 TIA1 TIGAR TIMCC TIMM10 TIMM13 TIMM23 TIMM44 TIMM50 TIMM8A TIMM9 TKFC TKT TLN1 TMA16 TMED10 TMED4 TMED9 TMEM109 TMEM205 TMEM209 TMEM33 TMPO TMSB10 TMX1 TNPO2 TNPO3 TOMM22 TOMM34 TOMM40 TOMM5 TOMM6 TOMM7 TOMM70 TOP1 TOP2A TOP2B TOR1AIP1 TP53 TPBG TPD52 TPD52L2 TPI1 TPM3 TPP1 TPR TPT1 TPX2 TRA2A TRA2B TRAP1 TRAPPC3 TRIAP1 TRIM27 TRIM28 TRIM4 TRIR TRMT10C TRMT6 TRMT61A TSFM TSLIG3B TSNAX TSPO TUBA1B TUBA4B TUBA8 TUBB TUBB4A TUBB4B TUBB6 TUBB8 TUBG1 TUFM TUT4 TWF2 TXLNA TXLNG TXN TXNDC12 TXNDC17 TXNDC5 TXNRD1 TXNRD2 U2AF1 U2AF2 U2SURP UAP1 UBA1 UBA2 UBA52 UBC UBE2D2 UBE2I UBE2L3 UBE2M UBE2N UBE2O UBE2T UBE2V1 UBLCP1 UBP1 UBQLN2 UBQLN4 UBTF UBXN6 UCHL1 UCHL5 UFD1 UFL1 UGGT1 UMPS UPF1 UPF3B UQCR11 UQCRB UQCRC1 UQCRC2 UQCRFS1 UQCRH UQCRQ UROD USP14 USP39 USP5 USP7 UTP11 UTP14C UTP15 UTP18 UTP3 UTP4 VAPB VARS1 VAT1 VBP1 VCL VCP VDAC1 VDAC2 VDAC3 VIM VKORC1 VN1R5 VPS29 VRK1 WARS1 WARS2 WBP11 WDFY3 WDR12 WDR18 WDR3 WDR36 WDR5 WDR75 WDR77 WIZ WNT9B WTAP XPNPEP1 XPNPEP3 XPO1 XPO7 XRCC1 XRCC5 XRCC6 XRN2 YARS1 YBX1 YBX3 YIPF5 YWHAB YWHAE YWHAG YWHAH YWHAQ YWHAZ ZBTB5 ZC3H11A ZC3H13 ZC3H14 ZC3H15 ZC3H18 ZC3H4 ZEB1 ZMPSTE24 ZMYND8 ZNF280C ZNF326 ZNF346 ZNF451 ZNF512 ZNF687 ZNF746 ZNF787 ZNF90 ZRANB2 ZYX
Column: oncotarget-10-5632-s008.xlsx-IL6_Lamp2B-R3-Unnamed_8

Genes (1884): AAAS AAMP AARS1 AARS2 AASS ABCB7 ABCD3 ABCE1 ABCF1 ABCF2 ABHD10 ABHD14B ACAA1 ACAA2 ACADM ACADS ACADVL ACAP2 ACAT1 ACAT2 ACIN1 ACLY ACO2 ACOT1 ACOT2 ACOT7 ACP1 ACSBG2 ACSL3 ACSL4 ACTA1 ACTA2 ACTB ACTBL2 ACTN1 ACTN2 ACTN3 ACTN4 ACTR1B ACTR2 ACTR3 ADAM9 ADAR ADAT1 ADD1 ADH5 ADNP ADRM1 ADSL AFDN AFG3L2 AGK AGL AGO2 AGPAT1 AHCTF1 AHCY AIFM1 AIMP1 AIP AK1 AK2 AK4 AKAP1 AKAP12 AKAP8L AKR1B1 ALB ALDH16A1 ALDH18A1 ALDH1B1 ALDH2 ALDH3A2 ALDH5A1 ALDH7A1 ALDH9A1 ALDOA ALDOC ALG1 ALG6 ALKBH5 ALYREF AMMECR1 ANKFY1 ANKHD1 ANP32A ANP32B ANP32E ANXA11 ANXA2 ANXA4 ANXA5 ANXA6 AP1B1 AP1G1 AP1M1 AP2A2 AP2B1 AP2M1 AP3D1 AP3M2 APEX1 API5 APMAP APOB APOBEC3C APPL2 APRT AQR ARF3 ARF4 ARHGDIA ARID1A ARL1 ARL6IP1 ARL6IP5 ARL8A ARPC1A ARPC2 ARPC4-TTLL3 ARPC5 ARPC5L ASNS ASPH ATAD1 ATAD3A ATAD3B ATAD3C ATG7 ATG9A ATIC ATL2 ATL3 ATP1A1 ATP1A3 ATP1B3 ATP2A1 ATP2A2 ATP2B1 ATP4A ATP5F1A ATP5F1B ATP5F1C ATP5F1D ATP5IF1 ATP5ME ATP5MF ATP5MG ATP5MK ATP5PB ATP5PD ATP5PF ATP5PO ATP6V0A1 ATP6V0D1 ATP6V1A ATP6V1H ATRX ATXN10 ATXN2 ATXN2L B4GAT1 BAG6 BANF1 BASP1 BAZ1A BAZ1B BCAP31 BCAS2 BCAT1 BCAT2 BCCIP BCKDHB BCLAF1 BCS1L BICDL1 BLMH BMS1 BNIP1 BOLA2 BOP1 BPIFA3 BPNT2 BPTF BRD2 BRD3 BRI3BP BRIX1 BSG BTF3 BUB3 BYSL BZW1 C19orf47 C1QBP C2orf80 CA2 CACTIN CACYBP CAD CADM1 CALM3 CALR CALU CAMK2D CAND1 CANX CAP1 CAPNS1 CAPRIN1 CAPZA1 CAPZA2 CAPZB CASC3 CBR1 CBR3 CBS CBX1 CBX3 CCAR2 CCDC124 CCDC47 CCDC51 CCDC86 CCNL1 CCNT1 CCT2 CCT3 CCT4 CCT5 CCT6A CCT7 CCT8 CD81 CDC37 CDC42 CDC5L CDC73 CDCA8 CDH2 CDK1 CDK2AP1 CDKN2A CDS2 CEBPZ CELF1 CENPV CERS2 CETN2 CFL1 CHAF1B CHCHD2 CHCHD3 CHCHD6 CHD4 CHD8 CHMP4B CHTOP CIRBP CISD1 CISD2 CKAP4 CKAP5 CKB CKMT1B CLASP1 CLASP2 CLCC1 CLEC11A CLIC1 CLINT1 CLNS1A CLPB CLPP CLPX CLTC CMPK1 CMSS1 CNBP CNOT2 CNP CNPY2 COA3 COA6 COMT COPA COPB1 COPB2 COPG1 COPG2 COPS2 COPS3 COPS4 COPS5 COPS7B COPZ1 CORO1C CORO7-PAM16 COTL1 COX15 COX17 COX4I1 COX5A COX5B COX6B1 COX6C COX7A2 COX7C COXFA4 CPNE1 CPNE3 CPOX CPSF2 CPSF6 CPSF7 CPT2 CPVL CRTAP CS CSE1L CSNK2A1 CSNK2B CSTB CSTF2 CSTF3 CTCF CTNNA1 CTNNB1 CTNND1 CTPS1 CTSD CUL2 CUL3 CUL4B CUTA CWC22 CYB5A CYB5B CYB5R3 CYBA CYC1 CYCS CYFIP1 CYFIP2 CYP51A1 DAP3 DARS1 DARS2 DAZAP1 DBN1 DCAF13 DCAKD DCTN1 DCTN2 DCTPP1 DDB1 DDOST DDRGK1 DDT DDX1 DDX17 DDX18 DDX21 DDX24 DDX27 DDX39A DDX3X DDX42 DDX46 DDX47 DDX5 DDX50 DDX52 DDX54 DDX56 DDX6 DEK DES DHCR7 DHFR DHRS4 DHRS7 DHTKD1 DHX15 DHX16 DHX29 DHX30 DHX36 DHX40 DHX8 DHX9 DIS3 DKC1 DLAT DLD DLK1 DLST DNAH8 DNAH9 DNAJA1 DNAJA2 DNAJA3 DNAJC10 DNAJC11 DNAJC16 DNAJC17 DNAJC5 DNAJC7 DNAJC8 DNM1L DNM2 DNTTIP2 DOLPP1 DPF2 DPH5 DPM1 DPY30 DPYSL5 DR1 DRAP1 DRG1 DRG2 DSG2 DSTN DTD1 DUT DYNC1H1 DYNC1I2 DYNC1LI1 DYNLL1 DYNLT1 EBNA1BP2 ECH1 ECHS1 ECI1 ECI2 ECPAS EDC4 EEF1A1 EEF1A2 EEF1B2 EEF1D EEF1G EEF2 EFTUD2 EHMT1 EI24 EIF1AX EIF1AY EIF2A EIF2AK2 EIF2B3 EIF2S1 EIF2S2 EIF2S3 EIF3A EIF3B EIF3C EIF3D EIF3E EIF3F EIF3H EIF3I EIF3J EIF3K EIF3L EIF3M EIF4A1 EIF4A2 EIF4A3 EIF4B EIF4E EIF4E2 EIF4G1 EIF4G2 EIF4G3 EIF4H EIF5 EIF5A EIF5B EIF6 ELAC2 ELAVL1 ELOC EMC1 EMC2 EMD EMG1 ENAH ENO1 ENO2 ENO3 EPB41L3 EPHX1 EPPK1 EPRS1 ERBIN ERH ERLIN1 ERLIN2 ERO1A ERP44 ESD ESF1 ESYT1 ETF1 ETFA ETFB ETFDH EWSR1 EXD2 EXOC1 EXOG EXOSC1 EXOSC10 EXOSC6 EZR F8A3 FABP5 FAF2 FAM162A FAM50A FANCD2 FANCI FARSA FARSB FASN FBL FDPS FECH FEN1 FERMT2 FH FHL1 FIS1 FKBP10 FKBP3 FKBP4 FKBP8 FLNA FLNB FMC1-LUC7L2 FMR1 FNBP4 FNTA FSCN1 FTSJ3 FUBP1 FUBP3 FUS FXR1 FXR2 G3BP1 G6PD GADD45GIP1 GANAB GAPDH GAR1 GART GATAD2B GBA1 GCN1 GDI2 GEMIN5 GFM1 GFPT1 GFPT2 GGH GK GLA GLB1 GLG1 GLO1 GLOD4 GLRX3 GLUD1 GLYR1 GMPPA GMPS GNA12 GNAI1 GNAI3 GNAS GNB1 GNB4 GNL3 GNS GOLIM4 GOLT1B GON4L GOT1 GOT2 GPI GPRIN1 GPSM1 GPX1 GPX4 GRHPR GRN GRPEL1 GRSF1 GRWD1 GSPT1 GSS GSTM2 GSTM3 GSTO1 GSTP1 GTF2I GTF3C4 GTPBP1 GTPBP4 H1-0 H1-10 H1-2 H1-4 H1-6 H2AC21 H2AC25 H2AJ H2AX H2AZ2 H2BC11 H3-3B H3-7 H3C12 H3C13 H4C16 HACD3 HACL1 HACL2 HADH HADHA HADHB HAX1 HBS1L HCCS HCFC1 HDAC1 HDAC2 HDDC2 HDGF HDGFL2 HDHD5 HDLBP HEATR1 HEATR3 HEXA HGH1 HINT1 HINT2 HIVEP3 HK1 HLA-C HMBS HMGA1 HMGA2 HMGB1 HMGB2 HMGB3 HMGN1 HMGN2 HMGN5 HMOX1 HNRNPA0 HNRNPA1 HNRNPA2B1 HNRNPA3 HNRNPAB HNRNPC HNRNPD HNRNPDL HNRNPF HNRNPH1 HNRNPH2 HNRNPH3 HNRNPK HNRNPL HNRNPLL HNRNPM HNRNPR HNRNPU HNRNPUL1 HNRNPUL2 HP1BP3 HPRT1 HSD17B10 HSD17B12 HSD17B4 HSDL1 HSDL2 HSP90AA1 HSP90AB1 HSP90B1 HSPA1A HSPA1B HSPA4 HSPA5 HSPA6 HSPA8 HSPA9 HSPD1 HSPE1 HSPE1-MOB4 HSPH1 HTATSF1 HTRA2 HUWE1 HYOU1 IARS1 IARS2 IBA57 IBTK IDH2 IDH3A IDH3B IDH3G IGF2BP1 IGF2BP2 IGF2BP3 IK ILF3 ILKAP IMMT IMP3 IMP4 IMPDH2 INTS3 IPO4 IPO5 IPO7 IPO9 IQGAP1 IRS4 ISOC1 ISOC2 ITGB1 JPT1 JUP KARS1 KAT7 KCTD12 KEAP1 KGD4 KHDRBS1 KHSRP KIAA1614 KIF22 KIF2A KIF2C KIF4A KIF5B KPNA1 KPNA2 KPNA4 KPNA5 KPNA6 KPNA7 KPNB1 KRI1 KRR1 KRT18 KRT8 KRTAP11-1 KTN1 L2HGDH LAMB1 LAMP1 LAMTOR1 LAP3 LARP1 LARP7 LARS1 LARS2 LAS1L LBR LDHA LDHAL6A LDHAL6B LDHB LEO1 LETM1 LIMA1 LIMK2 LIN28B LMAN1 LMNA LMNB1 LMNB2 LOC102724023 LOC102724159 LONP1 LPCAT1 LRPPRC LRRC1 LRRC47 LRRC59 LRWD1 LSM2 LSM4 LSM7 LSM8 LSS LTA4H LUC7L2 LUC7L3 LYAR LYPLA1 MACROH2A1 MACROH2A2 MAGED2 MAGOH MAGT1 MAK16 MALSU1 MAP4 MAP4K3 MAPK14 MAPK3 MAPRE1 MARCKS MARCKSL1 MAT2B MATR3 MAZ MBD3 MBOAT7 MCCC2 MCM2 MCM3 MCM4 MCM5 MCM6 MCM7 MCTS1 MDH1 MDH2 MDN1 ME2 MECP2 MED15 MED16 MEN1 METAP1 METAP2 MFAP1 MGME1 MGST2 MGST3 MIA3 MICOS13 MICU1 MIF MIMS2 MIX23 MKI67 MMS19 MMUT MOGS MOV10 MPC1 MPC2 MPHOSPH10 MPHOSPH6 MPV17 MRI1 MRM3 MRPL1 MRPL10 MRPL12 MRPL14 MRPL15 MRPL16 MRPL17 MRPL19 MRPL21 MRPL22 MRPL24 MRPL28 MRPL3 MRPL33 MRPL37 MRPL39 MRPL4 MRPL40 MRPL41 MRPL43 MRPL44 MRPL46 MRPL47 MRPL48 MRPL50 MRPL53 MRPL9 MRPS16 MRPS18B MRPS18C MRPS21 MRPS25 MRPS26 MRPS27 MRPS30 MRPS31 MRPS33 MRPS35 MRPS5 MRPS6 MRPS7 MRPS9 MRRF MRTO4 MSH2 MSN MT-ATP6 MT-ATP8 MT-CO2 MTA1 MTA2 MTAP MTCH1 MTCH2 MTDH MTERF4 MTHFD1 MTHFD1L MTHFD2 MTREX MTX2 MUC5B MYBBP1A MYCBP MYDGF MYH10 MYH9 MYL12A MYL6 MYL6B MYLK3 MYO1C NAA15 NAA50 NACA NAMPT NAP1L1 NAP1L4 NAPA NAPB NARS1 NASP NAT10 NCAPD2 NCAPG NCAPH NCBP1 NCBP2 NCBP3 NCKAP1L NCLN NCSTN NDC1 NDEL1 NDRG1 NDUFA10 NDUFA11 NDUFA12 NDUFA13 NDUFA2 NDUFA5 NDUFA6 NDUFA7 NDUFA8 NDUFA9 NDUFAB1 NDUFAF3 NDUFAF4 NDUFB10 NDUFB5 NDUFB9 NDUFS1 NDUFS2 NDUFS3 NDUFS5 NDUFS7 NDUFS8 NDUFV1 NDUFV2 NEDD8 NEFM NFXL1 NHP2 NIF3L1 NIFK NIN NIP7 NIPBL NIPSNAP1 NIPSNAP2 NKRF NLRP13 NME1 NME1-NME2 NME4 NMT1 NMT2 NNT NOB1 NOC2L NOC3L NOC4L NOL11 NOL6 NOL7 NOL8 NOLC1 NOM1 NOMO1 NOMO2 NONO NOP10 NOP16 NOP2 NOP56 NOP58 NOP9 NPEPPS NPM1 NPM3 NRAS NRF1 NSA2 NSDHL NSF NSUN2 NT5DC2 NTPCR NUCB2 NUCKS1 NUCLEOLIN NUDC NUDCD2 NUDT16L1 NUDT21 NUMA1 NUP133 NUP155 NUP160 NUP205 NUP210 NUP35 NUP37 NUP50 NUP54 NUP85 NUP93 NUTF2 NVL NXF1 OAT OCIAD1 OGA OGFOD1 OGFR OLA1 OPA1 ORC2 ORC3 OSBP2 OSBPL8 OSTF1 OXCT1 OXSR1 P3H1 P4HA2 P4HB PA2G4 PABPC1 PABPC4 PABPN1 PACSIN3 PAFAH1B2 PAICS PAK1IP1 PAPSS1 PARK7 PARN PARP1 PC PCBP1 PCBP2 PCID2 PCK2 PCMT1 PCNA PCNP PCYOX1 PCYOX1L PDAP1 PDCD11 PDCD4 PDCD5 PDCD6 PDCD6IP PDE12 PDHA1 PDHB PDHX PDIA3 PDIA4 PDIA6 PDS5A PDS5B PDXP PEBP1 PEF1 PELP1 PES1 PFAS PFDN2 PFN1 PFN2 PGAM5 PGD PGK1 PGLS PGM1 PGM3 PGRMC1 PGRMC2 PHB1 PHB2 PHC2 PHF3 PHF5A PHF6 PHGDH PHIP PIGS PIGU PIN1 PIN4 PINX1 PITPNB PITRM1 PKM PLAA PLCB3 PLCE1 PLEC PLG PLOD1 PLPBP PLRG1 PLS3 PMPCA PMPCB PNN PNP PNPT1 POFUT1 POGZ POLDIP3 POLR1A POLR1B POLR1C POLR1E POLR2A POLR3A POP1 POR POU5F1 PPA1 PPHLN1 PPIA PPIB PPIF PPIG PPIL1 PPIL3 PPM1B PPM1G PPP1CA PPP1CB PPP1CC PPP1R7 PPP2CB PPP2R1A PPP2R1B PPP2R2D PPP4R2 PPP4R4 PPP6C PPWD1 PQBP1 PRCP PRDM16 PRDX1 PRDX2 PRDX3 PRDX4 PRDX5 PRDX6 PRKAR2A PRKCSH PRKDC PRMT1 PRMT5 PRP4K PRPF19 PRPF3 PRPF31 PRPF38A PRPF38B PRPF40A PRPF6 PRPF8 PRPS1 PRRC2C PRRT4 PRSS1 PRXL2A PSAP PSAT1 PSIP1 PSMA1 PSMA2 PSMA3 PSMA4 PSMA5 PSMA6 PSMA7 PSMA8 PSMB1 PSMB2 PSMB3 PSMB4 PSMB5 PSMB6 PSMC1 PSMC2 PSMC3 PSMC4 PSMC5 PSMC6 PSMD1 PSMD11 PSMD13 PSMD14 PSMD2 PSMD3 PSMD4 PSMD6 PSMD7 PSMD8 PSME1 PSME2 PSME3 PSME3IP1 PSMF1 PSPC1 PTBP1 PTBP2 PTCD1 PTCD2 PTCD3 PTER PTGES2 PTGES3 PTMA PTP4A1 PTPMT1 PTPRA PTRH2 PUF60 PUM1 PUM3 PURA PUS1 PYCR1 PYCR2 PYGL PYM1 QRSL1 QSOX2 RAB10 RAB11A RAB13 RAB14 RAB15 RAB1A RAB1B RAB21 RAB2A RAB35 RAB3GAP2 RAB5A RAB5C RAB7A RAB8A RAB8B RABL6 RAC1 RAC2 RAC3 RACK1 RAD21 RAD23B RAE1 RALA RALY RALYL RAN RANBP1 RANBP2 RANBP6 RANGAP1 RAP1B RAP2C RARS1 RAVER1 RBBP4 RBBP7 RBM10 RBM12B RBM14 RBM15 RBM17 RBM22 RBM25 RBM26 RBM28 RBM3 RBM34 RBM39 RBM4 RBM8A RBMX RCC1 RCC2 RCL1 RCN1 RDH11 RDH13 RDH14 RECQL REEP6 RETSAT RFC1 RFC2 RFC3 RFC5 RFTN1 RGPD2 RHOA RHOT2 RIF1 RIOX2 RNASEH1 RNF121 RNF123 RNF169 RNMT RNPEP RNPS1 RO60 RPA1 RPA2 RPA3 RPF2 RPL10 RPL10A RPL11 RPL12 RPL13 RPL13A RPL14 RPL15 RPL17-C18orf32 RPL18 RPL18A RPL19 RPL21 RPL22 RPL23 RPL23A RPL24 RPL26 RPL27 RPL27A RPL29 RPL3 RPL30 RPL31 RPL32 RPL34 RPL35 RPL35A RPL36 RPL37A RPL38 RPL39 RPL4 RPL5 RPL6 RPL7 RPL7A RPL7L1 RPL8 RPLP0 RPLP1 RPLP2 RPN1 RPN2 RPRD1A RPRD1B RPS10 RPS11 RPS12 RPS13 RPS14 RPS15 RPS15A RPS16 RPS17 RPS18 RPS19 RPS2 RPS20 RPS21 RPS23 RPS24 RPS25 RPS26 RPS27A RPS28 RPS29 RPS3 RPS3A RPS4X RPS5 RPS6 RPS7 RPS8 RPS9 RPSA RPUSD3 RRBP1 RREB1 RRM1 RRP1 RRP12 RRP1B RRP8 RRP9 RRS1 RSF1 RSL1D1 RTCA RTCB RTN3 RTN4 RTRAF RUVBL1 RUVBL2 S100A11 SACM1L SAE1 SAFB SAP18 SAR1A SARNP SART1 SCAF8 SCAMP3 SCARB2 SCFD1 SCML2 SCO1 SCO2 SCP2 SDCBP SDHA SDHB SDHC SDR39U1 SEC11A SEC13 SEC16A SEC22B SEC23A SEC23IP SEC24B SEC31A SEC61A1 SEC61A2 SEC61B SEC63 SELENOH SEPTIN7 SERBP1 SERPINH1 SET SF1 SF3A1 SF3A2 SF3A3 SF3B1 SF3B2 SF3B3 SF3B4 SF3B5 SF3B6 SFPQ SFXN1 SFXN2 SFXN3 SGTA SH3BGRL SH3GLB1 SHMT1 SHMT2 SKIC8 SLC12A2 SLC16A1 SLC1A5 SLC25A1 SLC25A10 SLC25A11 SLC25A12 SLC25A13 SLC25A15 SLC25A24 SLC25A3 SLC25A4 SLC25A5 SLC25A6 SLC29A1 SLC3A2 SLC4A1AP SLC4A2 SLC7A1 SLC7A5 SLC7A6 SLIRP SLTM SMARCA1 SMARCA5 SMARCC1 SMARCC2 SMC1A SMC2 SMC3 SMC4 SMG9 SMN2 SMU1 SND1 SNRNP200 SNRNP40 SNRNP70 SNRPA SNRPA1 SNRPB2 SNRPC SNRPD1 SNRPD2 SNRPD3 SNRPE SNRPF SNRPN SNU13 SNW1 SNX2 SOAT1 SOD1 SOD2 SON SOX7 SPAG9 SPCS1 SPCS2 SPINDOC SPOUT1 SPTAN1 SPTBN1 SPTLC1 SRI SRM SRP14 SRP54 SRP68 SRP72 SRP9 SRPK1 SRPRA SRPRB SRRM1 SRRM2 SRRT SRSF1 SRSF10 SRSF11 SRSF2 SRSF3 SRSF4 SRSF5 SRSF6 SRSF7 SRSF9 SSB SSBP1 SSR1 SSRP1 ST13 STAG1 STAG2 STAM STAU1 STIP1 STMN1 STMN2 STOML2 STON2 STRAP STRBP STT3A STUB1 STX18 STX4 STXBP3 SUB1 SUCLA2 SUCLG1 SUCLG2 SUMF2 SUMO1 SUMO3 SUN1 SUN2 SUPT16H SUPV3L1 SURF4 SYAP1 SYMPK SYNCRIP SYNJ2BP-COX16 TAF15 TAF5 TAGLN2 TALDO1 TARDBP TARS1 TARS2 TAS1R2 TASOR TBCA TBCE TBL3 TCAF1 TCERG1 TCF25 TCOF1 TCP1 TECR TERF2IP TEX10 TFAM TFIP11 TFRC TGS1 THEM6 THOC2 THRAP3 THYN1 TIA1 TIMCC TIMM10 TIMM13 TIMM23 TIMM44 TIMM50 TIMM8A TIMM8B TIMM9 TKFC TKT TLN1 TM9SF2 TM9SF3 TMA16 TMCO1 TMED10 TMED4 TMED5 TMED7-TICAM2 TMED9 TMEM109 TMEM126A TMEM205 TMEM214 TMEM33 TMEM43 TMPO TMSB10 TMUB1 TMX1 TNPO1 TNPO2 TOM1 TOMM22 TOMM34 TOMM40 TOMM5 TOMM6 TOMM7 TOMM70 TOP1 TOP2A TOP2B TOR1AIP1 TOR1AIP2 TP53 TPD52 TPD52L2 TPI1 TPM3 TPR TPT1 TPX2 TRA2A TRA2B TRAP1 TRIM25 TRIM27 TRIM28 TRIM4 TRIP6 TRMT10C TRMT112 TRMT6 TRUB1 TSFM TSLIG3B TSN TSNAX TSPO TSR1 TTLL12 TUBA1B TUBA3E TUBA4B TUBA8 TUBB TUBB2A TUBB4A TUBB4B TUBB6 TUBB8 TUBG1 TUBGCP2 TUFM TXLNA TXN TXNDC12 TXNDC17 TXNDC5 TXNRD1 U2AF1 U2AF2 U2SURP UAP1 UBA1 UBA2 UBAP2L UBC UBE2D2 UBE2I UBE2L3 UBE2N UBE2O UBE2V1 UBE3C UBQLN2 UBQLN4 UBTF UCHL1 UCHL3 UCHL5 UFL1 UGGT1 UHRF1 UMPS UNC45A UQCC2 UQCR11 UQCRB UQCRC1 UQCRC2 UQCRFS1 UQCRH UQCRQ USO1 USP10 USP24 USP39 USP5 USP7 USP9X UTP11 UTP14C UTP15 UTP18 UTP20 UTP23 UTP3 UTP4 VAMP7 VAPA VAPB VARS1 VAT1 VBP1 VCL VCP VDAC1 VDAC2 VDAC3 VIM VN1R5 VPS35 VPS52 VPS54 VRK1 WARS1 WARS2 WBP11 WDFY3 WDR1 WDR12 WDR3 WDR36 WDR43 WDR75 WTAP XPNPEP1 XPO1 XPO5 XPO7 XRCC1 XRCC5 XRCC6 XRN2 YARS1 YBX1 YBX3 YTHDC2 YTHDF3 YWHAB YWHAE YWHAG YWHAH YWHAQ YWHAZ YY2 ZC3H11A ZC3H13 ZC3H14 ZC3H4 ZC3HAV1 ZFR ZMPSTE24 ZMYM5 ZNF20 ZNF207 ZNF280C ZNF326 ZNF384 ZNF428 ZNF451 ZNF512 ZNF787 ZNF90 ZNRD2 ZRANB2 ZW10
Column: oncotarget-10-5632-s002.xlsx-293T_cells-R1-Unnamed_8
Caption: different cell lines showed high reproducibility in terms of proteins/peptides yields across the samples (**Supplementary Tables 1**)

Paper: PMC6771461 (part 3 of 6)
